Paper: PMC13798612
Gene lists read by software from the paper's tables and supplementary files (Rummagene). Names were converted to human gene symbols, whatever the organism studied; row order is not kept.

Column: v1.xml-Table_2-Gene
Genes (5): NKX6-3 RFTN2 TLE2 BTBD2 AFF3
